Paper: PMC7545427
Gene lists read by software from the paper's tables and supplementary files (Rummagene). Names were converted to human gene symbols, whatever the organism studied; row order is not kept.

Column: 2495157.f1.xlsx-Table_S2-618_panel
Caption: Clinical information of metastasis (Supplementary Table S1), targeted sequencing genes in the article (Supplementary Table S2), differential mutations between our data and TCGA dataset (Supplementary Table S3), variant allele fraction of the mutations (Supplementary Table S4), and driver genes (Supplementary Table S5) are provided in supplementary tables  Click here for additional data file
Genes (600): PAK3, RRAS, TMPRSS2, ACVR1, MALT1, CXCR4, ROS1, RAD50, PIK3C2G, INSR, PARP1, SPRED1, H3-4, SOX2, TNFRSF14, PNRC1, TGFBR2, FOLR3, CD276, SOX17, JUN, FANCB, YES1, FOXL2, RECQL, SLX4, EED, FLT4, FGF4, PDGFRB, PEG3, RECQL4, CENPA, PGR, NOTCH2, RANBP2, PIK3R2, BLK, STAT4, SLIT2, RARA, CARD11, BCL6, TMEM127, CTCF, CHD3, IKBKE, RHBDF2, BRD3, NTRK3, GATA3, RPS6KA4, CALR, FGF3, STAT3, ERBB2, PHOX2B, SLC19A1, GABRA6, GATA4, EZH1, CDKN2C, ICOSLG, H3C7, SMAD3, EZH2, PTPN11, ABRAXAS1, HLA-A, PRRT2, H3C13, SOX9, ARAF, PTCH1, PPP6C, NRG1, PIM1, HDAC8, MSH2, DROSHA, GOPC, NOTCH1, H3-3A, MTOR, COP1, PTEN, KDM6A, EWSR1, KEL, BCL2, DDB2, CDKN2B, ERCC4, BIRC5, KRAS, STAT5B, CHEK1, DIRAS3, FGFR4, JAK3, SDHB, EPHA3, GATA1, MEN1, RAC2, RAD21, NFE2L2, AURKB, AURKA, LRP1B, XIAP, H3C2, PDCD1, POLE, SOS1, GNA13, TP53BP1, APC, JAK1, MAP2K4, GSK3B, KNSTRN, IGF1R, RAD51D, KMT5A, LRRK2, CD79B, IL7R, GSTA1, TSC2, SMO, SHQ1, INHBA, ERF, PAX5, BCL11A, KDR, CREBBP, ARID1B, TCF3, HRAS, RAF1, MRE11, HDAC2, BRCA1, ABL2, NSD2, RHOA, RAD54L, MYCN, EXT1, FLCN, RARB, HNF1A, HLA-B, TET2, SH2B3, PIK3C3, FRS2, SF3B1, TYMS, FOXA2, RUNX2, H3C6, CCND1, TPX2, NTRK1, KMT2B, IKZF1, RAD52, ELOC, EPHA5, ERRFI1, IRS2, FOXO1, ERCC1, WT1, B2M, SOX10, VTCN1, H3C4, TRAF7, EP300, SMAD4, HSP90AA1, ALK, ATR, MDM4, PRKD1, PIK3CG, NOTCH4, PRKAR1A, EIF4A2, FANCD2, NF1, FGFR1, RXRA, STK11, GRIN2A, BRCA2, H2BC5, RYBP, RUNX1T1, INPP4A, TP53, LATS2, H3C14, LATS1, BUB1, AXIN1, FOXA1, CDKN2A, CHEK2, SDHC, SMARCD1, NKX3-1, SNAI2, BLCAP, BCOR, ARFRP1, MEF2B, CSF3R, CHD4, EPCAM, TOP2A, SRC, ETV6, IGF2R, RASA1, SOCS1, GRB2, PPM1D, XPO1, RB1, FANCL, CTLA4, UPF1, NCOR1, ARID5B, MET, EXT2, ALOX12B, BBC3, H3-5, MITF, FUBP1, DCUN1D1, PIK3R3, EGFL7, TNFAIP3, PALB2, SPOP, BCL2L1, YAP1, RPS6KA1, FGFR2, CYSLTR2, RRAGC, IGF1, IGF2, TAP2, ETV1, CBFB, TCF7L2, ZBTB2, PPP2R1A, PIK3CD, FBXW7, RHEB, ABL1, SMARCA1, ARID2, AKT3, SH2D1A, CCND3, RPTOR, FGF6, KEAP1, RPS6KB2, RICTOR, PTK2, DNMT3B, CHD2, AGO2, RASSF8, FANCC, INPPL1, PIK3CA, CDKN1C, HOXB13, H3C3, H3C10, ERCC5, CDK8, PRDM1, PIK3R1, PTPRT, TNFSF11, XPC, ASXL2, RRAS2, STAT5A, GLI1, SETD2, AXL, GNA11, PDPK1, ERCC3, PREX2, ROCK1, VEGFA, CDH1, HDAC6, AXIN2, KDM5A, ASXL1, BTK, PTPRS, TET1, FH, SDHAF2, PDGFRA, RRM1, ERBB4, MLH1, FYN, CDK5, HDAC1, CCNQ, MYOD1, FGF19, CDC42, BUB1B, PRKN, LZTR1, SRSF2, MYC, DOT1L, SDHD, TP63, DIS3L2, BLM, DAXX, STAG2, SYK, BIRC3, RAB35, MYD88, NFKBIA, AR, HGF, GPC3, GNAQ, FGF10, WHR1, WNT5A, PLCG2, TEK, U2AF1, RAD51, CASP8, CDK2, MGA, KLF4, POLD1, RIT1, CCNE1, GRM3, DNAJB1, BAP1, FAT1, SPTA1, WNT1, CDK7, PMS2, AIP, BCL10, CUL3, WWTR1, MAPKAP1, MCL1, IL10, CDK1, NRAS, PRKCG, NSD3, TSHR, BCL2L2, DNMT3A, VHL, AKT1, PRSS8, XRCC2, RNF43, PPP4R2, FANCM, MSH6, RAD51B, BRIP1, SHH, MAGI2, FANCG, NUP93, BCL2L11, RBM10, NOTCH3, PRKCI, NKX2-1, MAPK3, INHA, FGF23, MAP4K1, GLI2, CRLF2, MDC1, SHOC2, SESN3, SLC16A7, ID3, PAK1, PTPRD, CTNNB1, RASSF1, MAX, NBN, CCND2, ARID1A, DDR2, ATRX, PLK1, NPM1, WNT6, IDH2, FANCA, TUBB, XPA, PPARG, EGFR, H3-3B, CDC25C, BMPR1A, ERG, H3C12, JAK2, IFNGR1, CDKN1A, MAPK1, ZFHX3, ERBB3, AKT2, PTP4A1, EPAS1, BUB3, BARD1, PARP3, MAP3K14, IRS1, MYO1B, LMO1, HSD3B1, RUNX1, WRN, MAP3K1, TENT5C, EPHB1, SUFU, NEGR1, SPEN, INPP4B, BABAM1, ATM, SUZ12, CDK12, GPS2, CDK4, BCORL1, IRF4, CRKL, TERT, DNMT1, RPS6KB1, KIT, RTEL1, MPL, PRDM14, EIF1AX, SNAI1, DUSP4, MSI1, PDK1, RAC1, PIK3C2B, ZNF217, KDM5C, TSC1, NTHL1, NAT1, BRAF, FAT4, TAP1, GREM1, TGFBR1, ADGRA2, HDAC3, ESR1, BTG1, FOXP1, MED12, STK40, SMAD2, CYLD, H1-2, LYN, MST1, E2F1, SPINK1, PMS1, PRKCE, OPRM1, PAK5, TNF, FLT1, GATA2, CIC, H3C8, NUF2, ACVR1B, MSI2, FLT3, RET, TOP1, FAS, CDC73, CXCL8, PIK3CB, GATA6, CBL, QKI, NSD1, TRAF2, TAF1, CSF1R, ANKRD11, MSH3, ELF3, FGF14, CSDE1, PRKDC, KLHL6, IRF2, CCN6, FANCI, E2F3, PARP2, PBRM1, CTNNA1, CARM1, EGF, CDK9, CD274, DICER1, MUTYH, SESN2, BRD4, NCOA3, NTRK2, TBX3, NAT2, TWIST1, SDHA, SESN1, FANCE, DIS3, RAD51C, SNCAIP, PLK2, GNAS, IDH1, MST1R, H3C1, MDM2, H3C11, HDAC4, REL, CDKN1B, CD79A, PMAIP1, ERCC2, EPHA7, MAP3K13, FANCF, SMARCB1, ZNF703, SMYD3, SMARCA4, FGFR3, EIF4E, CDK6, NF2, CEBPA

Column: 2495157.f1.xlsx-Table_S3-Gene
Genes (19): TP53, H3-3A, FH, ARID1B, NOTCH3, ERRFI1, TSC2, GATA6, IRS2, ZFHX3, FOLR3, BIRC5, PIK3CB, PPM1D, MAP2K2, CD276, E2F3, H1-2, GNAQ

Column: 2495157.f1.xlsx-Table_S4-Gene
Genes (143): KMT2D, TOP2A, TAF1, LATS1, MUTYH, ZFHX3, FANCA, BRCA1, DNMT1, BLCAP, DNMT3A, IGF2R, MED12, PEG3, CTCF, BRAF, JAK2, GABRA6, FRS2, CDK9, BLK, RNF43, AIP, EGFR, PGR, HRAS, PTCH2, LRP1B, PDCD1LG2, ATRX, CTNNB1, ADGRA2, EIF1AX, PMS2, EIF4A2, SPEN, FAT1, ROCK1, BIRC3, BAP1, GNAQ, TMEM127, EZH1, MST1R, IDH1, SOX9, FANCM, FAT4, SETD2, PIK3CB, CCND1, KMT5A, CYLD, FANCB, PRRT2, FGFR3, TBX3, CSF3R, IRS2, RUNX1T1, CARD11, MYOD1, MGA, MSH3, VEGFB, MAP4K1, RHEB, KDM5A, IRF2, PTPRT, TCF3, BRIP1, NF2, MYCL, RB1, VHL, ERCC4, CD276, MYC, RUNX1, NOTCH1, TET2, SNCAIP, ERBB2, ALK, H3C12, KMT2B, ESR1, KMT2C, TSC2, AXIN2, TYMS, TP53, CCN6, FLT4, EPHA5, CHD2, SMAD4, ARAF, FANCI, PIK3C2B, DOT1L, STAT3, ARID2, BCOR, SHH, EP300, LATS2, MYCN, MSI1, RECQL, LZTR1, TNFRSF14, AR, GNAS, POLD1, FGF4, STAG2, CDK12, KEAP1, FH, EWSR1, SLC19A1, RPTOR, NKX3-1, SPTA1, NUP93, SMARCA4, MDM2, NSD1, CIC, TSC1, RRAGC, INPP4A, PBRM1, GLI2, ALOX12B, ARID1A, MET, BCL6, ELF3, ASXL1, TOP1

Column: 2495157.f1.xlsx-Table_S5-Gene
Genes (283): PTPRS, TERT, MAP2K2, ERG, BIRC5, TNFAIP3, SPOP, BCL10, EPHA3, KMT2D, SLX4, CDH1, CDKN1A, H3-3A, RET, CSF3R, INPP4B, FGFR3, KEL, HIF1A, RXRA, GID4, MAGI2, PDGFRA, FOLR3, TOP1, BLM, TET2, KNSTRN, TSC1, GRM3, HSD3B1, ATR, ETV1, FANCA, CHD4, IRS1, FAT4, DNMT3B, KDM5A, TP53, NBN, SOS1, KMT2A, H2BC12, GATA1, MAP2K1, PDS5B, INHA, ASXL2, NAT2, SYK, TSC2, BRCA1, PIK3CB, OPRM1, DNMT1, FRS2, BUB1, FGFR4, PDCD1LG2, SMARCA4, ARID1A, CCN6, KAT6A, PIK3CA, SPTA1, KMT2B, AR, TRAF7, ALOX12B, AXL, WRN, EWSR1, PPP2R1A, VEGFA, ERRFI1, BARD1, ROBO1, SHQ1, FGFR2, KDM5C, LZTR1, CDK8, EPHB4, PALB2, MEN1, ARID1B, RAD51C, PBRM1, IDH2, H1-2, SNAI2, LRRK2, ADGRA2, TCF3, SMARCD1, ERBB3, FH, SOX17, IGF2, LRP1B, CHEK2, RAD51B, KDM6A, FGFR1, FANCM, WT1, ELOC, PIK3R1, SMAD4, INSR, BRIP1, MAP3K1, RB1, RASA1, ERCC4, ARID5B, IKBKE, AMER1, IRS2, EGFR, AKT1, CASP8, PRKCG, PRKDC, GLI2, PAPPA2, MAP3K14, RAD50, EMSY, CDK9, TGFBR2, MAP3K13, IGF2R, EP300, PTPN11, TPX2, ZNF217, PTK2, TNFRSF14, NFKBIA, CREBBP, JAK3, TP53BP1, NFE2L2, CD276, MTOR, SUZ12, SRSF2, ATXN3, CIC, XIAP, ERCC2, APC, MET, GSK3B, AGO2, PIK3R3, RNF43, ROS1, CDKN2A, ZFHX3, STAT3, NOTCH2, CARD11, SMG1, NF2, RRM1, PREX2, DDR2, EPAS1, EGF, TGFBR1, SMARCB1, MED12, HRAS, PMS1, PTPRB, BAP1, ROCK1, SOX9, INPPL1, HGF, EPHB1, PRDM1, DOT1L, NTRK1, ERBB4, BCL2L2, NTRK3, FLT1, PTEN, ARID2, PRKAR1A, CCND3, GNAQ, MLH1, ATRX, NTHL1, CDA, PGR, BCL11A, VHL, PAX5, TCF7L2, TOP2A, PPARG, FAT1, GPC3, IFNGR1, ASXL1, PEG3, PPM1D, MSI1, GRIN2A, CTNNB1, KRAS, SPEN, PTPRT, BRD4, PIK3CD, POLE, EPHA5, KDR, E2F3, MYC, RPTOR, VEGFB, ABL2, WNT5A, ANKRD11, MLH3, NCOA3, DCUN1D1, H2BC5, SETD2, KEAP1, MUTYH, MSH2, PTCH1, PRDM14, MGA, ABL1, ALK, POLD1, GATA6, HLA-DQA1, RTEL1, CHD2, DNMT3A, EXT1, KMT2C, BCOR, E2F1, ZNF703, TAF1, NSD3, AXIN2, SH2B3, NSD1, NOTCH1, CDC42, LATS2, TP63, PTCH2, FANCG, NOTCH3, BRCA2, TEK, RARA, CUL3, CDK2, NUP93, NF1, H3C12, FLT4, SNCAIP, DICER1, IRF2, ATM, ELF3, MYCN
